Paper: PMC11906351
Source: Rummagene, which extracts columns of genes from supplementary tables. Genes are given as human symbols even where the study used another organism, and not in the table's order.

Column: 41588_2025_2086_MOESM3_ESM.xlsx-100KGP_dnds_pancancer_TCRA-gene; 41588_2025_2086_MOESM3_ESM.xlsx-100KGP_dnd_pancancer_IGH-gene; 41588_2025_2086_MOESM3_ESM.xlsx-100KGP_dnds_pancancer_igMD-gene; 41588_2025_2086_MOESM3_ESM.xlsx-100KGP_dnds_pancancer_igA-gene; 41588_2025_2086_MOESM3_ESM.xlsx-100KGP_dnds_pancancer_igG-gene; and 1 more
Genes (718): A1CF, ABI1, ABL1, ABL2, ACKR3, ACSL3, ACSL6, ACVR1, ACVR1B, ACVR2A, AFDN, AFF1, AFF3, AFF4, AKAP9, AKT1, AKT2, AKT3, ALDH2, ALK, AMER1, ANK1, APC, APOBEC3B, AR, ARAF, ARHGAP26, ARHGAP35, ARHGAP5, ARHGEF10, ARHGEF10L, ARHGEF12, ARID1A, ARID1B, ARID2, ARNT, ASPM, ASPSCR1, ASXL1, ASXL2, ATF1, ATIC, ATM, ATP1A1, ATP2B3, ATR, ATRX, AXIN1, AXIN2, B2M, BAP1, BARD1, BAX, BAZ1A, BCL10, BCL11A, BCL11B, BCL2, BCL2L12, BCL3, BCL6, BCL7A, BCL9, BCL9L, BCLAF1, BCOR, BCORL1, BCR, BIRC3, BIRC6, BLM, BMP5, BMPR1A, BRAF, BRCA1, BRCA2, BRD3, BRD4, BRIP1, BTG1, BTG2, BTK, BUB1B, CACNA1D, CALR, CAMTA1, CANT1, CARD11, CASP3, CASP8, CASP9, CBFA2T3, CBFB, CBL, CBLB, CBLC, CCDC6, CCNB1IP1, CCNC, CCND1, CCND2, CCND3, CCNE1, CCR4, CCR7, CD209, CD274, CD28, CD74, CD79A, CD79B, CDC73, CDH1, CDH10, CDH11, CDH17, CDK12, CDK4, CDK6, CDKN1A, CDKN1B, CDKN2A, CDKN2C, CDX2, CEBPA, CEP89, CHCHD7, CHD2, CHD4, CHEK2, CHIC2, CHST11, CIC, CIITA, CLIP1, CLP1, CLTC, CLTCL1, CNBD1, CNBP, CNOT3, CNTNAP2, CNTRL, COL1A1, COL2A1, COL3A1, COX6C, CPEB3, CREB1, CREB3L1, CREB3L2, CREBBP, CRLF2, CRNKL1, CRTC1, CRTC3, CSF1R, CSF3R, CSMD3, CTCF, CTNNA1, CTNNA2, CTNNB1, CTNND1, CTNND2, CUL3, CUX1, CXCR4, CYLD, CYP2C8, CYSLTR2, DAXX, DCAF12L2, DCC, DCTN1, DDB2, DDIT3, DDR2, DDX10, DDX3X, DDX5, DDX6, DEK, DGCR8, DICER1, DNAJB1, DNM2, DNMT3A, DROSHA, EBF1, ECT2L, EED, EGFR, EIF1AX, EIF3E, EIF4A2, ELF3, ELF4, ELK4, ELL, ELN, EML4, EP300, EPAS1, EPHA3, EPHA7, EPS15, ERBB2, ERBB3, ERBB4, ERC1, ERCC2, ERCC3, ERCC4, ERCC5, ERG, ESR1, ETNK1, ETV1, ETV4, ETV5, ETV6, EWSR1, EXT1, EXT2, EZH2, EZR, FADD, FAM131B, FAM135B, FAM47C, FANCA, FANCC, FANCD2, FANCE, FANCF, FANCG, FAS, FAT1, FAT3, FAT4, FBLN2, FBXO11, FBXW7, FCGR2B, FCRL4, FEN1, FES, FEV, FGFR1, FGFR2, FGFR3, FGFR4, FH, FHIT, FIP1L1, FKBP9, FLCN, FLI1, FLNA, FLT3, FLT4, FNBP1, FOXA1, FOXL2, FOXO1, FOXO3, FOXO4, FOXP1, FOXR1, FSTL3, FUBP1, FUS, GAS7, GATA1, GATA2, GATA3, GLI1, GMPS, GNA11, GNAQ, GNAS, GOLGA5, GOLPH3, GOPC, GPC3, GPC5, GPHN, GRIN2A, GRM3, HERPUD1, HEY1, HIF1A, HIP1, HLA-A, HLF, HMGA1, HMGA2, HNF1A, HNRNPA2B1, HOOK3, HOXA11, HOXA13, HOXA9, HOXC11, HOXC13, HOXD11, HOXD13, HRAS, HSP90AA1, HSP90AB1, ID3, IDH1, IDH2, IGF2BP2, IKBKB, IKZF1, IKZF3, IL2, IL21R, IL6ST, IL7R, IRF4, IRS4, ISX, ITGAV, ITK, JAK1, JAK2, JAK3, JAZF1, JUN, KAT6A, KAT6B, KAT7, KCNJ5, KDM5A, KDM5C, KDM6A, KDR, KDSR, KEAP1, KIAA1549, KIF5B, KIT, KLF4, KLF6, KLK2, KMT2A, KMT2C, KMT2D, KNL1, KNSTRN, KRAS, KTN1, LARP4B, LASP1, LATS1, LATS2, LCK, LCP1, LEF1, LEPROTL1, LHFPL6, LIFR, LMNA, LMO1, LMO2, LPP, LRIG3, LRP1B, LSM14A, LYL1, LYN, LZTR1, MACC1, MAF, MAFB, MALT1, MAML2, MAP2K1, MAP2K2, MAP2K4, MAP3K1, MAP3K13, MAPK1, MAX, MB21D2, MDM2, MDM4, MECOM, MED12, MEN1, MET, MGMT, MITF, MLF1, MLH1, MLLT1, MLLT10, MLLT11, MLLT3, MLLT6, MN1, MNX1, MPL, MRTFA, MSH2, MSH6, MSI2, MSN, MTCP1, MTOR, MUC1, MUC16, MUC4, MUTYH, MYB, MYC, MYCL, MYCN, MYD88, MYH11, MYH9, MYO5A, MYOD1, N4BP2, NAB2, NACA, NBEA, NBN, NCKIPSD, NCOA1, NCOA2, NCOA4, NCOR1, NCOR2, NDRG1, NF1, NF2, NFATC2, NFE2L2, NFIB, NFKB2, NFKBIE, NIN, NKX2-1, NONO, NOTCH1, NOTCH2, NPM1, NR4A3, NRAS, NRG1, NSD1, NSD2, NSD3, NT5C2, NTHL1, NTRK1, NTRK2, NTRK3, NUMA1, NUP214, NUP98, NUTM1, NUTM2B, NUTM2D, OLIG2, OMD, P2RY8, PABPC1, PAFAH1B2, PALB2, PATZ1, PAX3, PAX5, PAX7, PAX8, PBRM1, PBX1, PCBP1, PCM1, PDCD1LG2, PDE4DIP, PDGFB, PDGFRA, PDGFRB, PER1, PHF6, PHOX2B, PICALM, PIK3CA, PIK3CB, PIK3R1, PIM1, PLAG1, PLCG1, PML, PMS1, PMS2, POLD1, POLE, POLG, POLQ, POLR2A, POT1, POU2AF1, POU5F1, PPARG, PPFIBP1, PPM1D, PPP2R1A, PPP6C, PRCC, PRDM1, PRDM16, PRDM2, PREX2, PRF1, PRKACA, PRKAR1A, PRKCB, PRKD1, PRPF40B, PRRX1, PSIP1, PTCH1, PTEN, PTK6, PTPN11, PTPN13, PTPN6, PTPRB, PTPRC, PTPRD, PTPRK, PTPRT, PWWP2A, QKI, RABEP1, RAC1, RAD17, RAD21, RAD51B, RAF1, RALGDS, RANBP2, RAP1GDS1, RARA, RB1, RBM10, RBM15, RECQL4, REL, RET, RFWD3, RGPD3, RGS7, RHOA, RHOH, RMI2, RNF213, RNF43, ROBO2, ROS1, RPL10, RPL22, RPL5, RPN1, RSPO2, RSPO3, RUNX1, RUNX1T1, S100A7, SALL4, SBDS, SDC4, SDHA, SDHAF2, SDHB, SDHC, SDHD, SET, SETBP1, SETD1B, SETD2, SETDB1, SF3B1, SFPQ, SFRP4, SGK1, SH2B3, SH3GL1, SHTN1, SIRPA, SIX1, SIX2, SKI, SLC34A2, SLC45A3, SMAD2, SMAD3, SMAD4, SMARCA4, SMARCB1, SMARCD1, SMARCE1, SMC1A, SMO, SND1, SNX29, SOCS1, SOX2, SOX21, SPECC1, SPEN, SPOP, SRC, SRGAP3, SRSF2, SRSF3, SS18, SS18L1, SSX1, SSX2, SSX4, STAG1, STAG2, STAT3, STAT5B, STAT6, STIL, STK11, STRN, SUB1, SUFU, SUZ12, SYK, TAF15, TAL1, TAL2, TBL1XR1, TBX3, TCEA1, TCF12, TCF3, TCF7L2, TCL1A, TEC, TENT5C, TERT, TET1, TET2, TFE3, TFEB, TFG, TFPT, TFRC, TGFBR2, THRAP3, TLX1, TLX3, TMEM127, TMPRSS2, TMSB4X, TNC, TNFAIP3, TNFRSF14, TNFRSF17, TOP1, TP53, TP63, TPM3, TPM4, TPR, TRAF7, TRIM24, TRIM27, TRIM33, TRIP11, TRRAP, TSC1, TSC2, TSHR, U2AF1, UBR5, USP44, USP6, USP8, USP9X, VAV1, VHL, VTI1A, WAS, WDCP, WIF1, WNK2, WRN, WT1, WWTR1, XPA, XPC, XPO1, YWHAE, ZBTB16, ZCCHC8, ZEB1, ZFHX3, ZMYM2, ZMYM3, ZNF331, ZNF384, ZNF429, ZNF479, ZNF521, ZNRF3, ZRSR2

Column: 41588_2025_2086_MOESM3_ESM.xlsx-100KGP_dnds_dt_TCRA-gene; 41588_2025_2086_MOESM3_ESM.xlsx-100KGP_dnds_dt_TCRA-external_gene_name; 41588_2025_2086_MOESM3_ESM.xlsx-100KGP_dnds_dt_IGH-gene; 41588_2025_2086_MOESM3_ESM.xlsx-100KGP_dnds_dt_IGH-external_gene_name; 41588_2025_2086_MOESM3_ESM.xlsx-100KGP_dnds_dt_igMD-gene; and 7 more
Genes (693): A1CF, ABI1, ABL1, ABL2, ACKR3, ACSL3, ACSL6, ACVR1, ACVR1B, ACVR2A, AFDN, AFF1, AFF3, AFF4, AKAP9, AKT1, AKT2, AKT3, ALDH2, ALK, AMER1, ANK1, APC, APOBEC3B, AR, ARAF, ARHGAP26, ARHGAP35, ARHGAP5, ARHGEF10, ARHGEF10L, ARHGEF12, ARID1A, ARID1B, ARID2, ARNT, ASPM, ASPSCR1, ASXL1, ASXL2, ATF1, ATIC, ATM, ATP1A1, ATP2B3, ATR, ATRX, AXIN1, AXIN2, B2M, BAP1, BARD1, BAX, BAZ1A, BCL10, BCL11A, BCL11B, BCL2, BCL2L12, BCL3, BCL6, BCL9, BCL9L, BCLAF1, BCOR, BCORL1, BCR, BIRC3, BIRC6, BLM, BMP5, BMPR1A, BRAF, BRCA1, BRCA2, BRD3, BRD4, BRIP1, BTK, BUB1B, CACNA1D, CALR, CAMTA1, CANT1, CARD11, CASP3, CASP8, CASP9, CBFA2T3, CBFB, CBL, CBLB, CBLC, CCDC6, CCNB1IP1, CCNC, CCND1, CCND2, CCND3, CCNE1, CCR4, CCR7, CD209, CD274, CD28, CD74, CD79A, CDC73, CDH1, CDH10, CDH11, CDH17, CDK12, CDK4, CDK6, CDKN1A, CDKN1B, CDKN2A, CDKN2C, CDX2, CEBPA, CEP89, CHD2, CHD4, CHEK2, CHST11, CIC, CIITA, CLIP1, CLP1, CLTC, CLTCL1, CNBD1, CNBP, CNOT3, CNTNAP2, CNTRL, COL1A1, COL2A1, COL3A1, CPEB3, CREB1, CREB3L1, CREB3L2, CREBBP, CRLF2, CRNKL1, CRTC1, CRTC3, CSF1R, CSF3R, CSMD3, CTCF, CTNNA1, CTNNA2, CTNNB1, CTNND1, CTNND2, CUL3, CUX1, CXCR4, CYLD, CYP2C8, CYSLTR2, DAXX, DCAF12L2, DCC, DCTN1, DDB2, DDIT3, DDR2, DDX10, DDX3X, DDX5, DDX6, DEK, DGCR8, DICER1, DNAJB1, DNM2, DNMT3A, DROSHA, EBF1, ECT2L, EED, EGFR, EIF1AX, EIF3E, EIF4A2, ELF3, ELF4, ELK4, ELL, ELN, EML4, EP300, EPAS1, EPHA3, EPHA7, EPS15, ERBB2, ERBB3, ERBB4, ERC1, ERCC2, ERCC3, ERCC4, ERCC5, ERG, ESR1, ETNK1, ETV1, ETV4, ETV5, ETV6, EWSR1, EXT1, EXT2, EZH2, EZR, FADD, FAM131B, FAM135B, FAM47C, FANCA, FANCC, FANCD2, FANCE, FANCF, FANCG, FAS, FAT1, FAT3, FAT4, FBLN2, FBXO11, FBXW7, FCGR2B, FCRL4, FEN1, FES, FEV, FGFR1, FGFR2, FGFR3, FGFR4, FH, FHIT, FIP1L1, FKBP9, FLCN, FLI1, FLNA, FLT3, FLT4, FNBP1, FOXA1, FOXL2, FOXO1, FOXO3, FOXO4, FOXP1, FOXR1, FSTL3, FUBP1, FUS, GAS7, GATA1, GATA2, GATA3, GLI1, GMPS, GNA11, GNAQ, GNAS, GOLGA5, GOLPH3, GOPC, GPC3, GPC5, GPHN, GRIN2A, GRM3, HERPUD1, HEY1, HIF1A, HIP1, HLF, HNF1A, HNRNPA2B1, HOOK3, HOXA11, HOXA13, HOXA9, HOXC11, HOXC13, HOXD11, HOXD13, HRAS, HSP90AA1, HSP90AB1, IDH1, IDH2, IGF2BP2, IKBKB, IKZF1, IKZF3, IL2, IL21R, IL6ST, IL7R, IRF4, IRS4, ISX, ITGAV, ITK, JAK1, JAK2, JAK3, JAZF1, JUN, KAT6A, KAT6B, KAT7, KCNJ5, KDM5A, KDM5C, KDM6A, KDR, KDSR, KEAP1, KIAA1549, KIF5B, KIT, KLF4, KLF6, KLK2, KMT2A, KMT2C, KMT2D, KNL1, KNSTRN, KRAS, KTN1, LARP4B, LASP1, LATS1, LATS2, LCK, LCP1, LEF1, LEPROTL1, LHFPL6, LIFR, LMNA, LMO1, LMO2, LPP, LRIG3, LRP1B, LSM14A, LYL1, LYN, LZTR1, MACC1, MAF, MAFB, MALT1, MAML2, MAP2K1, MAP2K2, MAP2K4, MAP3K1, MAP3K13, MAPK1, MAX, MB21D2, MDM2, MDM4, MECOM, MED12, MEN1, MET, MGMT, MITF, MLF1, MLH1, MLLT1, MLLT10, MLLT3, MLLT6, MN1, MNX1, MPL, MRTFA, MSH2, MSH6, MSI2, MSN, MTOR, MUC1, MUC16, MUC4, MUTYH, MYB, MYC, MYCL, MYCN, MYD88, MYH11, MYH9, MYO5A, MYOD1, N4BP2, NAB2, NACA, NBEA, NBN, NCKIPSD, NCOA1, NCOA2, NCOA4, NCOR1, NCOR2, NDRG1, NF1, NF2, NFATC2, NFE2L2, NFIB, NFKB2, NFKBIE, NIN, NONO, NOTCH1, NOTCH2, NPM1, NR4A3, NRAS, NRG1, NSD1, NSD2, NSD3, NT5C2, NTHL1, NTRK1, NTRK2, NTRK3, NUMA1, NUP214, NUP98, NUTM1, NUTM2B, NUTM2D, OLIG2, OMD, P2RY8, PABPC1, PAFAH1B2, PALB2, PATZ1, PAX3, PAX5, PAX7, PAX8, PBRM1, PBX1, PCBP1, PCM1, PDCD1LG2, PDE4DIP, PDGFB, PDGFRA, PDGFRB, PER1, PHF6, PHOX2B, PICALM, PIK3CA, PIK3CB, PIK3R1, PIM1, PLAG1, PLCG1, PML, PMS1, PMS2, POLD1, POLE, POLG, POLQ, POLR2A, POT1, POU2AF1, POU5F1, PPARG, PPFIBP1, PPM1D, PPP2R1A, PPP6C, PRCC, PRDM1, PRDM16, PRDM2, PREX2, PRF1, PRKACA, PRKAR1A, PRKCB, PRKD1, PRPF40B, PRRX1, PSIP1, PTCH1, PTEN, PTK6, PTPN11, PTPN13, PTPN6, PTPRB, PTPRC, PTPRD, PTPRK, PTPRT, PWWP2A, QKI, RABEP1, RAC1, RAD17, RAD21, RAD51B, RAF1, RALGDS, RANBP2, RAP1GDS1, RARA, RB1, RBM10, RBM15, RECQL4, REL, RET, RFWD3, RGPD3, RGS7, RHOA, RHOH, RNF213, RNF43, ROBO2, ROS1, RPL10, RPL22, RPL5, RPN1, RSPO2, RSPO3, RUNX1, RUNX1T1, SALL4, SDC4, SDHA, SDHB, SET, SETBP1, SETD1B, SETD2, SETDB1, SF3B1, SFPQ, SFRP4, SGK1, SH2B3, SH3GL1, SHTN1, SIRPA, SIX1, SIX2, SKI, SLC34A2, SLC45A3, SMAD2, SMAD3, SMAD4, SMARCA4, SMARCB1, SMARCD1, SMARCE1, SMC1A, SMO, SND1, SNX29, SOCS1, SOX2, SOX21, SPECC1, SPEN, SPOP, SRC, SRGAP3, SRSF2, SRSF3, SS18, SS18L1, SSX1, STAG1, STAG2, STAT3, STAT5B, STAT6, STIL, STK11, STRN, SUFU, SUZ12, SYK, TAF15, TAL1, TAL2, TBL1XR1, TBX3, TCEA1, TCF12, TCF3, TCF7L2, TCL1A, TEC, TENT5C, TERT, TET1, TET2, TFE3, TFEB, TFG, TFPT, TFRC, TGFBR2, THRAP3, TLX1, TLX3, TMEM127, TMPRSS2, TNC, TNFAIP3, TNFRSF14, TNFRSF17, TOP1, TP53, TP63, TPM3, TPM4, TPR, TRAF7, TRIM24, TRIM27, TRIM33, TRIP11, TRRAP, TSC1, TSC2, TSHR, UBR5, USP44, USP6, USP8, USP9X, VAV1, VHL, VTI1A, WAS, WDCP, WIF1, WNK2, WRN, WT1, WWTR1, XPA, XPC, XPO1, YWHAE, ZBTB16, ZCCHC8, ZEB1, ZFHX3, ZMYM2, ZMYM3, ZNF331, ZNF384, ZNF429, ZNF479, ZNF521, ZNRF3, ZRSR2
